Gene lists read by software from the paper's tables and supplementary files (Rummagene). Names were converted to human gene symbols, whatever the organism studied; row order is not kept.

Genes (1722): NT5E, KCTD12, GPLD1, EDRF1, SSH3, FYTTD1, CAT, ELL, TENM4, APOBEC3C, MATR3, UBA7, YTHDF1, APBB1, SPATA20, TXN2, CEP55, DNAH10, TUT1, MTMR12, PLCD3, RBBP7, ENG, SCO1, FAR1, FOXA2, PTP4A1, PCBD2, COX7B, NT5DC2, MOCS3, DPYSL4, ETV3, ABCC3, SLC25A13, DLGAP4, MAST3, SLC38A2, MRPL15, DDHD1, KRT80, IGBP1, MRPL46, ATG4B, NUDT4, CHCHD4, KANSL2, GCDH, PAXX, ING1, C5orf22, RAB11B, SELENBP1, SCAND1, CPT1A, ME1, NDUFA6, STX1A, ACHE, RBCK1, ETNK2, LRP2, MX2, NEK9, SAMD9L, GPX4, SLC38A1, MSL1, OCRL, NMD3, SH3BGRL, TMSB15A, PML, MT-ATP6, NAV2, MBTD1, SCUBE3, METTL16, TMEM63A, JAG1, IFI35, PPOX, AP1S2, ARHGAP35, DLD, GARRE1, CAPN2, ITGA3, CLDN4, LAP3, ANKRD11, MT-ND3, PRMT3, RGL2, MTMR1, FGL1, SLC12A2, ALDH1A3, TMED1, FADS1, BRF1, MAP2K6, TTC21B, SNTB2, RHOF, ACVR1, GCSH, CATSPERB, SLC31A1, CDIPT, SPG7, ROBO2, G6PD, ALG2, STK32C, GNG7, PALM, SPG11, HYAL2, NFIX, FOXA1, ITPKA, CBX1, MRPL40, NDUFC2, TMSB4X, PARP4, NCOR2, UNC93B1, VPS50, BCL2L13, MRPS28, FAM117B, ENDOG, KY, ARID5B, NRIP1, RPS6KA3, ZNF302, PRNP, SH3TC2, KANK1, PSMG4, CD99, TRPM3, SLC6A8, MAEA, MX1, BLOC1S5, TTC38, SRC, SDC1, WRN, AFAP1, MRPS12, KCNN4, WDR81, E2F3, DYNC2H1, NDUFA7, MMP14, CSNK1A1, RNF31, MRPL58, PHF21A, IFT57, RBPMS, SAMD9, SEPTIN6, ANTXR2, ZEB1, TKFC, FHL1, MRPL30, DVL2, KLHL20, CCDC92, RBP4, HNRNPA1L2, CSK, CKMT1A, BOD1, RRM1, TMEM230, UXS1, SGCB, MYO1D, CYP51A1, COA3, KIF21A, RABL2B, SP110, MRPL32, POP4, QSER1, SLC25A20, CCDC51, USP20, APOA1, PLAT, CD44, L2HGDH, CEP192, PCF11, UHRF1, CHCHD6, CAPN5, AHNAK2, MCM2, ATG2A, MBTPS2, JMJD1C, TOMM20, PGM5, JTB, KLHDC10, MCM7, OSBPL1A, ZNF428, PHKG2, ACSF2, DLG5, TAF6L, MAVS, TM7SF2, PRKAR2B, TRMT13, ZNF3, EFHD2, F8, URM1, SCARA3, MRPL48, TXNDC5, DPH7, KMT2C, VCPKMT, SLC39A14, MRPL41, NACC1, MED19, MCUR1, GAK, MFN1, VAV3, CRABP1, KGD4, CYP24A1, LARS2, ACAA2, EP400, PPHLN1, PHF14, FLYWCH2, TRAF7, NUBPL, PRKAB1, TRIM5, FAT2, VAT1, ATP5PO, GSDMD, ECI2, TEAD3, MT-CO2, TMX4, PRKG2, PRTFDC1, INAFM2, LGALS3BP, USH2A, PITPNC1, MT-CYB, C8orf82, CYP2J2, IFI44, WAS, NBEA, SUDS3, NADK2, ZFYVE26, ACTR5, MFGE8, SPRY4, CNP, ECH1, RNH1, PPIL3, ZSWIM8, ZNF561, ZMIZ1, TRIM44, FBXW11, KHDC4, SLC25A46, C14orf119, NELFCD, HPCAL1, DNAJA3, ARHGAP5, H1-0, ACADS, APOB, NDUFB4, FBXO45, POLE, ATP5ME, PARD6B, CORO1A, TRIM21, PTGR2, ODC1, PTHLH, EEF1G, FBN2, INPP5F, PRKCH, FASTKD5, ATR, ZCCHC10, BTBD2, SMAD3, RAD51, KBTBD4, CSF1R, PKIB, ZNF121, BAG5, CSDE1, AURKAIP1, GNA11, BRAP, CRTC1, ZNF823, TNFRSF21, PPIL2, ZNHIT3, BLOC1S2, KCNS1, ALDH7A1, EPHB1, MRPL2, DHX32, FNBP4, FAM131B, FTH1, ZFP42, CARD19, BNIP2, MET, RABL6, NAP1L4, LPIN2, IMPA2, DDX28, ACP6, NKIRAS2, MED17, SLU7, ATP5F1E, LAMB1, EVPL, RANBP6, ATP5MK, TBC1D8, TSEN54, ABCA7, DUSP4, TMEM205, CSNK1G1, CHST12, PPDPF, THOC7, ZFYVE16, CTU2, RBM15B, FAM8A1, PMPCA, ATP5PD, ARF5, IQGAP2, MRPS22, BOLA1, TLE5, TMC3, TLN2, CCM2, EFR3B, TBXAS1, MEPCE, STX16, RECQL4, YES1, HMGB3, UQCRFS1, CPTP, AGO2, MAPK13, DCAF10, RAB9A, ITGB5, MICU1, DTL, PDE12, MORC2, LDLR, TTF2, ACSF3, DYNLT3, SLC25A6, TMEM164, ZDHHC3, SOS1, MRPL10, CRACR2B, MRPL51, EIF4A2, PLEKHF2, ACD, SLC7A11, CDKAL1, MTG2, CABIN1, MRPS21, AKAP12, UQCRC1, MDK, KLHL11, NHEJ1, NUP50, CMBL, PET117, UQCC1, PCSK1N, JADE3, LZTR1, RAC3, RAB15, DTD2, MAGI1, RGS10, ZCCHC24, DDAH2, NF2, ACTR8, ZBTB38, GATB, GUF1, SUPT7L, TBC1D17, MYO18A, C8orf33, MCRIP1, HAS3, GCN1, MRPS30, ZNF217, PAN2, TRIM23, TPCN1, SORBS1, CD59, UBE2H, IHO1, TFRC, TRRAP, PRP4K, DVL3, ABCC1, PFDN5, MKRN1, LMO7, NRBP1, CMTR2, ISCU, UHRF2, TNPO2, ATP11C, RABL2A, CDC50A, SPPL2B, BSCL2, ZNF696, SPRYD4, NDUFS4, EPHB3, SDR39U1, H2BC26, GULP1, ERI1, TSC22D1, TSPAN4, SYNCRIP, STAU1, AMOTL2, SHFL, HDAC8, WIZ, KIAA1671, MRPS35, IRGQ, PNMA1, ELOF1, CHCHD5, DNAJB1, MDH2, APLP2, ANXA11, POP7, COXFA4, TSPYL5, RCOR1, CYP1B1, SLC7A6OS, ATP5PF, RAD54B, SPATA31F1, ARHGAP24, SEZ6L2, CMTR1, ABI2, ENOPH1, CCDC9B, EHBP1L1, MRI1, CHPF2, DGUOK, EEF1A2, DNMT3A, TPRN, FDFT1, NPEPL1, HIVEP2, NYAP2, NDUFA12, PTPN13, ARMCX3, TNS2, ARVCF, PDCD6, ACTR6, EYS, POLR2K, MRPL18, PTGES2, PRRC2B, GLUL, GPT2, MRPL37, HPGD, STX5, CXXC1, NME3, INO80B, MMAB, ATP5MJ, MRRF, LPAR1, MRPL35, FEN1, BAK1, COQ7, HIGD2A, TACC2, RNPS1, RBM19, RIPK2, IRF3, NDUFS7, EEPD1, FAM241A, PLTP, SLC35F2, CCDC88C, TAF8, ANKRD12, ABCF2, CTSB, CEP57L1, MSRA, DCBLD2, IRF9, CDK14, ACAA1, MLLT1, TMC7, ELAVL2, DOCK4, ITPR3, SREBF2, CMTM7, TRNT1, NTHL1, JAK1, HSDL1, NUDT16, NDUFA9, NUGGC, LSG1, ZHX3, CFAP97, VDAC3, UBTD1, STIM2, MRPL16, KHDRBS3, RAP2A, TIMM17B, N4BP2L2, CDC45, DCTPP1, ALKBH4, EXOC6, WDR54, SDHAF2, ABCB8, PDRG1, PRODH, ICE2, GSTK1, NACA, IPO7, FEM1A, TTYH2, RPP38, GDF15, NFKBIB, YARS2, SYNE2, NFKBIL1, BRD2, UQCC3, TGM2, BEND3, CNDP2, CUTA, THEM6, CD55, SLC25A21, MRPL44, ABTB2, DCTN4, ATXN7L3B, DHX57, NOVA1, BYSL, ANAPC2, ETNK1, SPAG9, DTX3L, NT5C3A, NOA1, DHRS3, TOMM5, FUNDC2, MSANTD2, TSR3, ACAD8, GATAD2A, VPS37B, PSPH, MFF, RASSF8, ASAP2, ACOT8, AFF4, PPM1H, CBLB, NOL3, RAB23, TIMM44, UBAC1, TMA7, MRPS5, TYMS, CAMLG, AQP9, GTSE1, MYC, ABHD17A, ZNF706, BICC1, PAPOLG, HEATR6, CMTM3, TSEN34, CLCN2, STAT2, SPTLC2, MSMO1, SIRPA, ABCA5, CIRBP, ABCA2, ANAPC5, EHBP1, PSAP, FLRT2, STXBP4, MAPDA, CYCS, NDUFS2, IFT74, SPRING1, MTO1, PWWP4, IGF2BP2, PEBP1, GNB2, THOC5, SCN4A, F2RL1, KIAA1217, ECHS1, HOXA13, SLFN5, HSD17B2, UBE2L6, PCLAF, PLCL2, TNFRSF10A, PMS1, MAP1A, TIMM8B, PYCARD, GLB1L, METTL2B, METTL8, LPCAT3, SEPTIN9, IFIT1, PITPNA, PIGW, FAM120C, DTWD2, PTGR3, SLC61A1, BCL7C, ARRDC1, GSTZ1, RXRB, RAB35, ATP5MF, PUSL1, CMC4, QTRT2, GMPR2, NDUFB8, FOXK1, ZNF285, OSBPL6, CKMT1B, PPP1R14B, POLR1H, SLCO4A1, WDR76, SLF2, ATP9A, PTTG1IP, MRPL3, SRXN1, ALKBH2, PARP10, DBI, BCL2L1, ARSK, MORF4L1, WDR1, THOC1, RANGRF, ITPRIP, NDUFA2, LIG1, ELAPOR1, INHBB, CENPB, SBNO2, CDCA2, IREB2, ALAD, NDUFB9, PCBP4, BRAT1, IGF2R, ARRB2, NAF1, ATP8B3, RGSL1, EML1, RASAL1, MGA, F2R, BAD, SLC7A6, PRKDC, DOCK1, MRPL55, NDUFAF3, COA5, GBA2, SERF2, DAB2, TPP1, IFI6, DHX30, ARK2N, PARK7, CCDC50, COX17, KLHDC4, IVD, OIP5, ABCF3, TRMT61B, NSD2, ITGB4, RTF2, MRPS15, CDC123, CDC25B, TUBGCP4, QTRT1, MTHFD1, ATRX, IDH2, DCAF5, DNAJA1, SLC5A3, NDUFB1, ATP7B, TRIM25, ABCC11, RASSF2, PDZK1, NOTCH1, GLRX5, PJA1, MCAT, SPTBN2, CTU1, TUBAL3, ASCC2, SUOX, CYSTM1, MDN1, UQCRQ, RTN4IP1, PPL, PDHB, LRATD2, WDR74, ITGA6, MRC2, AMACR, PSMF1, GSKIP, ATP13A1, EFNB1, NMT2, POLE4, STRIP2, DHCR7, PIK3CA, ATP5F1D, GGA2, GEMIN2, LYRM2, LAGE3, UQCRC2, GADD45GIP1, LRR1, MYO19, EMC6, DHFR, MRPL24, MICU2, MLPH, YME1L1, MRPL1, PACSIN2, ZNF581, NDUFV1, LMBR1, OTUD5, MRPL54, ARMC10, PCYT2, TECPR2, AK3, HIKESHI, DGKZ, MYO9A, SASH1, SAMD1, PTPRA, ACTG1, WEE1, MCM5, BOLA3, RHOT2, DGCR8, GPS2, TIMM8A, IPO4, PTOV1, CSRNP3, PMM1, IFT88, OBSL1, CHAF1A, MCTS2, TCF3, FN1, ARHGAP23, PARP12, SYCP1, POLR1D, COX6B1, RNF213, SLC25A44, MBNL1, ERCC6L, RELA, SIPA1, PFN1, PIAS2, COX7A2, BOD1L1, COA4, BRIP1, NTN4, PKP2, PEX5, SLC29A1, CRABP2, FOXP4, TMEM160, HMGXB4, ST3GAL1, MIEF1, ANP32A, MRPL43, ARHGAP29, SDHAF3, PRPS1, AGAP1, MROH2B, PNKD, NHERF1, STX2, TMCO6, NEB, PRKAR1A, HNRNPH2, TUBG1, EVL, MT-ND2, OXR1, SP100, PARP9, RSF1, PCM1, R3HDM4, TRIAP1, CAMK2B, TFAM, RPS15A, STAT1, KLHL7, HNRNPA0, BLTP3A, DIDO1, MRPS18B, GLRX, CMC1, CBX3, PMPCB, PHAF1, ZBTB33, ZNF579, PPM1G, ARSB, PHF12, PARP14, ETFA, PDZD8, EXD3, KLHL5, UBTD2, CMPK2, ZYX, MSI2, PQBP1, ATP5F1C, UBE2S, GCAT, CDC42EP2, HMGCS1, DUS2, PSPC1, DSCC1, CHGA, NDUFAF1, LUC7L3, C2CD5, TBL1X, ASRGL1, SLX9, DNAH12, HMGCLL1, VSIR, COL2A1, GMNN, SELENOS, TCF25, QRSL1, MYLK, PYGB, PLCG1, RFX1, ACAD11, OAS3, TOP1, NGEF, CADPS2, C15orf40, PDLIM1, SMARCA1, IGFBP5, THSD1, TMEM201, TOMM40, LPIN1, ROBO1, ARRB1, COX7C, DNAL1, ZNF282, ZBTB4, MALSU1, NTPCR, SNX30, PHIP, IFIT5, RYR2, LDOC1, SNCA, DUOX1, ACSL4, MRPL21, HNRNPUL2, SERPINE1, MOCS1, FAM89B, TMEM97, INIP, SENP6, PUS7, PDE3A, TMPRSS5, EIF2AK2, COX19, GTPBP10, THTPA, MRPL49, BICRA, FAM50A, ABLIM3, SELENOO, ZNF397, NELFE, MAGED1, DAP3, EMSY, ABCF2-H2BK1, OSMR, LRRC14, TMEM127, CRIP2, HERC6, ZNF503, NFKBIE, KCTD15, GPRIN1, TANGO6, ZBTB40, USP30, MDC1, UBE4B, NAA40, NDUFAF4, PAIP2, BPHL, NT5C2, NR2F2, MRPS25, RAB1B, PSMB8, ROCK2, CCN2, MAZ, OSBP2, RND3, ARHGAP28, TNRC6B, VPS8, PSME1, TOP3A, EP300, ASXL2, RAD9A, PPP2R2D, TNRC6A, UBE2V2, ECSIT, TADA1, IPO5, UBXN7, ZFYVE21, NEDD4L, IFT140, FBXW8, ZNF654, ZNF277, NDUFS3, CDK5RAP1, PLK1, CAMK2D, PPP1R3D, NDUFB11, EXOG, COPRS, NIPSNAP2, NES, CBR1, TPK1, HNRNPA1L3, DTYMK, LETM1, MAOA, OAS2, CXADR, FERMT2, JMY, TOMM6, MTCL2, GCNT4, CEP295NL, CRBN, CHCHD1, SLBP, SEC14L1, TSEN2, TOPBP1, KAT7, NAAA, PBDC1, COX8A, ATP7A, TKT, STOML2, VCF1, UIMC1, TMEM109, MT-ND6, DPP4, REV3L, RBM39, MRPS16, HUS1, CAST, HADH, SAP18, ADH5, MYOF, NFATC3, CD320, MRPL34, TENT4A, NUDT3, GK, WWTR1, FABP4, SLC25A1, LUC7L2, CEP41, HEBP2, PC, MGST2, CDK19, TST, HSD17B10, POC1A, DCAF16, PIP4K2B, NPY1R, CBR4, EEF2K, FHOD1, FXR1, KYAT1, PSME3IP1, AMDHD2, HERPUD1, UBR7, DHX37, RDH10, FADS2, NECTIN1, TLE3, HDAC3, NDUFB7, ZKSCAN1, SIRT3, TRIB1, DNAH9, MRPL28, HMBS, TEDC1, DHX35, MLYCD, STARD7, IRAG2, ZNF248, SMTN, TIMM10B, MRPS6, DPH2, ASB9, SHB, UQCC2, MRPL11, MPST, HSDL2, NELFA, TFB1M, PALM2AKAP2, LENG8, PIP4K2A, SLC4A2, MRPS26, WASHC2C, CSTF2, HMGA1, BMAL1, SPATA31H1, HES1, ZNF831, CD2BP2, ZCCHC2, SLC25A14, CLIP2, GNPTAB, TIMM23, NCOA5, PTPRK, SLC4A7, AP1AR, RNF113A, PPTC7, APP, DSC3, THOC2, ALDH3A2, NDUFS6, NMRAL1, BST2, SLC25A5, CHAF1B, MAP7D2, KRT15, SOX9, RSPRY1, TOMM70, MCM4, PREX1, KDM6B, STK39, MINDY3, ANKFY1, ARAP3, PTBP3, FMNL2, B3GALT6, NAA16, TERF1, PREPL, PSD2, GNAI3, YJU2, MPP2, METTL6, DLST, CCDC57, FBXO28, PRKCA, GIT1, TRAFD1, VRK2, SGTA, GTF2I, DPP3, AFDN, TDRD3, BAZ1B, PLIN4, ZNF160, HELLS, GLDC, MTA1, DCAF11, TSSC4, SLC38A7, NDUFA11, CHSY3, IFI16, NEBL, POLE2, USP11, NKAP, ADRB2, HMGN3, NTSR1, THADA, SOCS2, CEP104, POR, CNOT7, PRR3, SNX17, CNTN4, CBX5, MCOLN1, HLA-E, RNASEH1, CHURC1-FNTB, TRIOBP, HSF1, DBN1, MARCKSL1, POLDIP3, HAUS5, WDR17, PDF, NFATC2, SLF1, NOLC1, SAMHD1, ATP5PB, MAN1A1, C2CD2, TIMM13, TRIM28, ANP32B, WIPF2, BRD3, GTPBP1, FRA10AC1, COX7A2L, MIDEAS, MRPL27, TMSB15B, URAD, ZC3H18, MBIP, GFRA2, TEFM, KIFC1, ZNF532, MARF1, MSMP, BPTF, LRATD1, ATPAF2, NDUFB10, SLIRP, NPC1, ANK2, ALDH3B1, NUDT11, TXLNG, SMIM26, MGAT5, WLS, MAST4, PRSS1, ZFP64, POGLUT2, RNF25, METTL17, VTI1A, ARL2, ACACA, DBNDD1, YY1, AMD1, ECI1, SGO2, EPN1, ACAP2, CDC34, PDE1C, NRSN2, DDX5, PNPT1, EAF1, DZIP3, GTPBP2, CLDN3, AKAP1, SMN1, CMIP, ESS2, HSPG2, GPAM, APIP, C3orf52, PKP1, COQ9, METTL13, SNX25, REPIN1, TRIM9, SRCAP, TNS1, APOBEC3A, PNO1, FXN, C1orf167, AGK, RIF1, CIZ1, SIRT2, GEN1, CABLES1, SYNGR1, MRPL38, TRAF6, ARHGAP1, TAGLN3, RCHY1, KCTD10, KRT75, ACOT1, CLTRN, CIAO2B, SHPK, BCAM, IRF7, AIFM1, ENGASE, MRPL9, GRPEL1, UBE2I, EHD4, OXNAD1, ANXA5, HOXB13, MAPK12, DTNBP1, CCDC141, PLD3, RBM24, PLEKHA4, PLPP3, UBP1, DTX2, MRPS18A, HTATSF1, ALDH6A1, MRPL19, LYRM1, STK26, RAI1, THEMIS2, HLCS, UQCC4, BCS1L, CYC1, PDSS2, NDUFA10, RGS19, TIPIN, TMCO5A, DUSP6, OXA1L, AHCY, CLGN, MRPL39, ZBTB21, COPG2, OAS1, TFAP4, THOP1, STEEP1, LARP1B, D2HGDH, MTCH2, FBXL20, MRPS14, THOC6, NDUFA8, TRIM38, NDUFS5, FAM171A2, SLC37A4, CDKN2AIP, NRGN, NPAT, NDUFA3, ILRUN, PTPRS, ELP4, RAP1GAP2, RUFY2, LTV1, GNA12, HS1BP3, AIG1, SULF2, TTC19, MAP2K2, KRT20, WDR18, EAPP, MRPL53, DHCR24, MIS18BP1, PIN1, ITPKB, ADGRG1, SORL1, SLC1A5, SPRED2, COQ3, CD151, NSD3, SLC25A29, TMCC3, FBP1, TAMM41, LASP1, SKP2, MRPS23, MYO3A, DLG1, EHMT2, TACC1, TYW1, FSCN1, TCEAL3, OSBPL10, BAG3, PRKACA, KANK2, MRPS9, RFWD3, SPRY1, SURF2, TSFM, DAP, ATP5MC2, CFAP298, EARS2, RPUSD4, ZBTB7A, PITRM1, TCEAL4, APOBEC3G, EMC3, DNMT1, MRPL45, PARVB, NDUFA5, SLC25A11, SMAD2, MVD, DGKE, SCRN3, MRPL42, PLCXD3, CDKN2B, FAHD1, SYNJ2, ZNF577, DENND3, PLSCR1, REEP4, TEX10, C4orf17, ZNF124, DNAJC13, OGFR, TCEAL1, MRPL14, NCKAP5L, GON7, OTULINL, SIDT1, MAD2L1BP, RIN2, TMEM41B, NCOA2, CHCHD10, HEXIM1, PRPF39, ACAT2, UBR5, CHKA, CHD6, MCM6, GK3, ABCB11, NMI, PHLDA2, BANP, FZD4, ERAL1, MRPL22, NDUFS1, TMEM70, RECQL5, ABRAXAS1, APRT, ZNF280C, IFI44L, NOSIP, ZBTB9, TUBB4A, MCM3, ANO8, CCDC86, UNG, SS18L1, USP18, G3BP2, CRK, DNMBP, APBA2, TRIM39-RPP21, MRPL13, BDH1, TSC22D4, NIPSNAP3A, SMG9, REEP3, COX5B, H2AJ, SNAP29, STARD9, ACTR1A, ACTR10, ROR1, INO80, NDUFB5, CAAP1, PTRHD1, TOMM22, RPGRIP1, ANO1, PSME3, CDHR3, SAFB, PET100, TOMM40L, GDPGP1, REPS2, RAB3D, HELZ2, TUFM, GNG11, ATP13A3, FASTKD2, DHX34, SUV39H1, OR1M1, HDAC4, RPS28, COPS7B, KHK, ATP6V1D, ERCC1, USP46, TNS3, KCTD5, ALDH2, IL33R, RIC8A, PUM2, LARP6, HAPLN1, PLEKHB2, MOB4, FASN, PYCR3, FBXW9, ITGA1, MIEN1, NDUFAF7, MTRES1, CORO1B, WDR83, NR1H2, ACYP1, HTT, HINT2, NUDT4B, TYRP1, NKRF, AP3M1, NDUFV3, GAMT, PTAR1, SMN2, CLU, PCCB, EHD1, AP2A2, CCDC127, AKAP5, OPA1, RPS6KA4
Column: ijbsv18p6145s2.xlsx-iTRAQ_TMT-gene
Caption: Supplementary table 4  Click here for additional data file

Paper: PMC9682537 (part 2 of 2)
